Paper: PMC10593876
Source: Rummagene, which extracts columns of genes from supplementary tables. Genes are given as human symbols even where the study used another organism, and not in the table's order.

Column: mmc2.xlsx-ST2_-_SZ_CNVs-Unnamed_4
Caption: learning disability or of neurological conditions that could affect brain morphometry (n = 346) (**Table S1**)  Supplemental Tables 1-6
Genes (7): CYFIP1, DLG1, MYH11, NRXN1, STX1A, TUFM, UQCRC2
